Paper: PMC6777516
Gene lists read by software from the paper's tables and supplementary files (Rummagene). Names were converted to human gene symbols, whatever the organism studied; row order is not kept.

Column: 42001_2019_Article_53.nxml--State_2
Caption: regional groupings to reduce processing demands, as they do in other map reasoning tasks [**1**]  States sorted by their residuals from the regression model described in the main textNEORSCWICTMAMSOKMNFLKSNVINMINY
Genes (8): BSG CD44 ELANE ERMAP FLT3LG MITF MTR WHRN
